Paper: PMC11782603 (part 2 of 3)
Source: Rummagene, which extracts columns of genes from supplementary tables. Genes are given as human symbols even where the study used another organism, and not in the table's order.

Column: 41467_2025_56303_MOESM5_ESM.xlsx-3_AssemblyStateCompare-gSEC-HEK
Genes (1311): H2AC20, SPTLC1, AK2, CUX1, MAGED2, HLTF, LRRFIP1, HMOX2, FDFT1, WDR44, CLPTM1L, CNNM3, SNRPD1, HOOK1, UBE4B, DNPEP, DENND10, RPL14, TUBB4B, SEC24D, RAF1, ATXN10, RAB8A, DICER1, TUBAL3, TXLNA, EPCAM, COMTD1, SPC25, MRPS15, TCAF1, MAIP1, TRIP6, ZMYND8, CDK5RAP3, MSMO1, RPL26, CNOT6, C11orf58, PHLDA2, SIRPB1, ACOX1, RPS3A, HLA-E, RAC2, PCCA, SLC25A22, CEP170, TAOK2, KRT1, ZNF24, RPSA, VPS41, RPL10A, CHTF8, PXMP2, SNCG, RPL10, POLR2G, ZMYM4, OSBPL8, EIF3G, COPB1, DNAJA2, FLAD1, SH3GLB2, TRAPPC6B, MAPK1, ITGAV, AP2M1, ATG16L1, PKP3, IDI1, ATP1A1, TMX2, CUL4A, VAMP8, MRPL28, NOLC1, ARHGAP17, GCFC2, KNSTRN, RPL12, FAM120A, GPATCH11, PFKL, INTS11, SEPTIN7, RPS14, PSMC5, SCAMP3, RGS10, MED1, HNRNPU, COPS5, PPP6R3, ELMO3, KPNA6, SMARCC1, TSG101, CTU2, SOS1, TOMM40, MYL12B, ATRAID, CDHR3, LONP1, POLE, RNF213, ITSN1, DCTN6, PSMC6, CKS1B, GLG1, PRPF31, CASP8, C17orf75, RPS15A, DCAF1, FIBP, M6PR, LDLR, ACOT7, AAR2, SMG9, NAP1L1, WDR48, HSPA12A, RPS13, SUDS3, TTI1, BAK1, WDR82, SLC2A1, HIP1R, KRT10, B4GAT1, GTF3C2, TPM2, FAM169A, HADHA, TOR1AIP1, MAVS, POGLUT2, TUBB2B, ME1, PPP2R1A, PRKAR2A, PRKAR1A, SPG21, ATP1B1, ZBTB2, OSTF1, PSEN1, NLRP2, COPA, ECPAS, NUP160, SLC7A1, POGZ, RABGEF1, SDE2, TSC22D1, GPX8, NPM3, EIF3K, CORO1C, H1-4, RINT1, MRM3, GAK, DAD1, SRPK1, S100A4, XIAP, ANKLE2, PPFIBP1, RPL36, PHKG2, EXOC7, SHMT2, TOE1, DNAAF5, BCKDHA, XPO1, PSMD1, ARHGEF18, SDHB, CD320, SHKBP1, CYP51A1, PAGR1, HIGD2A, NMT1, BET1L, H2BC26, HSPD1, CERS6, TBC1D9B, LARP1, LPCAT1, TRAM1, ITGA3, GOLGA5, ABCD3, ITGA2, SLC12A7, SEC24A, MARK2, PON2, MTR, KIF5A, CHTF18, EEF1E1, RPL15, DACH2, EIF4ENIF1, CPVL, CSNK1E, LRATD2, PWP1, RAB25, KITLG, KIF13B, RCN2, POLR2C, PITPNA, AP2B1, GTSF1, ATP5F1D, CEP85, PSMC2, ANXA1, ARHGEF11, PPP1R14C, RPS6KA4, SKIC2, DIP2B, PRPS2, BDH1, HYPK, ACTL6A, CWC27, CXXC1, MPZL1, RPS25, AIP, KIAA0930, CTNNA1, C19orf25, RRAGA, ITPK1, HSD17B10, PSMD10, HOMEZ, WDR1, HEATR6, ANKRD49, GFPT1, PLIN3, RPL13A, ATP6V1H, DENND4C, PSMD9, TAB2, PUDP, PCYT1A, NUP93, PGK1, ACAD9, RPS3, PSMG2, LAMTOR3, PSMB1, MAP4K4, GNL2, ALCAM, TSPAN31, BACC1, MAP4K2, MAP4, NDUFB1, PRXL2A, SLC16A1, TFRC, COX20, KPNB1, CD151, NDC80, LMNB2, SRSF11, CAMK2D, PSIP1, EHBP1, FBXO2, NFKB2, FBXO6, SLC1A5, NPC1, LAD1, ALDOC, USP33, MTREX, PTGR1, RPL6, RASAL2, WRAP53, ATP5PD, TFCP2, COG3, PANK2, CDC37, HEATR3, AFG3L2, C18orf32, MYH14, RPRD1B, IARS1, CALU, STAT2, PIGK, MYH10, LLGL1, LPCAT3, PEX14, CCNK, METTL15, EXOSC10, ACTR1B, SEPTIN2, CDC50A, XAB2, PIGT, ARF6, RPL22L1, IDH2, WDR11, SCARB2, VPS13C, UFD1, VAT1, ACBD6, SDHA, RAB43, TOMM22, MATR3, SRD5A3, POLR3E, XPO4, GCAT, NSL1, COPB2, NUDT1, ZNF768, SUGP1, RAB11B, EPB41L2, SYPL1, EPB41L3, P4HTM, ESYT1, TFB2M, NIFK, NUP88, ARMC6, STIM1, TPM3, TMEM258, ESF1, KIF4A, VPS4B, PRUNE1, SORD, RPS9, SAMHD1, ANKRD40, DSG2, APOB, PZP, FKBP15, POLR1B, POLR1E, SNX5, ATAD3A, FIP1L1, SEL1L, MAN2C1, ASPH, CFAP100, HSPA4, SEPTIN11, ZNF141, INTS7, SCO2, RPL35A, BUB3, FBL, LANCL2, HSD17B12, CLPTM1, SIAE, POLR3H, ORC4, BRI3BP, WAPL, SAP30BP, SSBP1, UBXN7, YBX3, NBN, CDCP1, VPS28, SEC61A1, AFP, SLC25A17, S100A10, UFM1, TMX4, SLC25A12, GPAA1, PABPC4, ALDH1A2, RPS17, ECE1, CIP2A, MARCHF5, SMARCAD1, GET1, COMMD9, BLOC1S6, CCT4, TNPO2, AP2A2, HGH1, CDH2, RPS20, LSM7, BYSL, FAT1, KIF5B, RPL3, ALDH4A1, NCAPH, BIN3, DDX39A, SPC24, GNPNAT1, INTS2, SC5D, ELP1, KRT18, RUVBL1, RPLP1, ARFGAP3, AP2A1, EEF1A1, POLR3C, RPL19, DCAF8, OPLAH, CHKA, WDFY1, DCTN5, LMAN2, CPSF1, NIPSNAP2, STX8, ARL1, U2AF2, TM9SF1, PAM16, TRIP13, ELOVL1, PCID2, IFT25, HAUS4, TMEM201, HSPA13, KPNA3, POLR1C, YJU2, MSTO1, TMED9, TCOF1, RAB13, SETD1A, KDELR3, DDX19A, NSUN2, TMED10, SKIC8, RABIF, TELO2, ARMCX3, TKFC, UBR1, ACOT1, PI4K2A, APMAP, ERCC2, KIF2A, PTGES2, UBE2O, RAP1A, RAN, CEPT1, PTCD2, MOGS, COPS3, NDUFAF4, SUMO2, BCL2L2-PABPN1, GLMN, ANAPC7, NUF2, KPNA1, RPL30, RNF20, POLR2J, STAU1, H4C1, ATL3, LLGL2, GAA, LRP2, SUGT1, LGALS3BP, MTFP1, ACSL4, PTGFRN, KIAA2013, SRP68, RSBN1, KCNN3, TAB1, ASL, RPL4, CYBA, AKAP12, FBXO30, PEX16, CDC5L, GNB1, RAP2B, POMK, RAC1, PSME2, ATP6V1B2, NDUFB9, SNAPIN, SIPA1, DOCK5, SRP14, PQBP1, MXRA7, VAPB, GGH, ARAF, GAN, CNOT10, APLP2, CNN2, ERBIN, VHL, CNOT12, EIF2B3, TIMELESS, LARS1, TUBB4A, MRPL11, RBBP7, MON2, RPS15, F11R, TRAPPC4, H1-0, DNAJC10, IRS4, DOCK1, NSDHL, DCTN3, NCAPD2, MYH9, CDC123, CTR9, TMEM123, BAG2, HP1BP3, SURF4, RRBP1, SLAIN1, TBL1XR1, NSUN5, SMC4, CSNK2A1, UBE3C, MARS1, IQGAP3, PPP2R5D, RPS23, RSL1D1, IGF1R, GNAI2, SLC5A6, POLD3, RPS27, TOMM6, POLR2A, PLOD3, NEFM, YWHAG, ESRP1, TMSB10, SRXN1, ATRX, ANKRD52, DDRGK1, ZMPSTE24, DSP, THADA, DCUN1D5, RABGAP1L, NCDN, EHD1, PIK3R4, COMMD3, LUC7L3, RPL7A, S100A11, NCAPG, PFN2, RPL8, SEC13, PNPLA6, HSPA5, IGF2BP1, HBA2, ZW10, PSMA5, RAB1A, PDHB, NEDD8, TUBGCP4, CTNNB1, NUP188, ASH2L, CTDP1, CSTF3, CLTC, TUBG1, ATOX1, MYCBP, TPD52, EXOSC7, EPHA2, EXOC4, COPRS, SUCLA2, PSMB9, TMEM9, SRSF1, SV2A, PCYT2, RTL8C, RPAP1, TSPYL1, RAB21, ITGB4, SRP54, RPS28, ZC3H18, PFKFB2, HMGCR, ATRN, ARID3A, PRPF8, RUFY3, FABP5, ACACA, SLC38A2, CTSB, HNRNPR, SYNJ2BP, IPO8, RFC5, KLC2, S100A6, DNAJB4, OTUD4, HNRNPUL1, NUP54, LMNA, INF2, VPS51, OAS3, ERGIC2, MSI2, FERMT1, SF1, NAPA, ANXA2, CTSD, POLD1, GSTM3, MED22, UPF1, PTPN12, BRAF, TNPO1, REEP6, BAP1, LMF2, FOCAD, TAP1, RAB3GAP1, ACO1, MPC2, RTCB, TMEM147, CLIP2, RPL7, PPP4R3A, LAMTOR4, UMPS, HECTD1, TMSB4X, PRRC2C, LETM1, TXN, PRSS1, BOD1L1, SEC14L6, ARAP1, ABHD12, ARFGEF2, CSNK2B, TMED7, PNO1, RPL36A, DNM3, RPLP2, NOMO3, MYOF, IRGQ, TLN1, CTU1, YTHDF2, MED16, RANGAP1, OPA1, SMIM12, ATP5MF, EPRS1, ARHGAP29, RPS5, MYO1B, RAB7A, PSMA4, RHOC, MRPS33, RPS10, TSEN54, ALG1, AKAP1, ANKHD1, PFKP, CDC42BPA, EED, MLLT11, MED17, SRP9, UNC45A, SCARB1, H3-3B, PTPMT1, CIAO2B, MRPS18A, DNAJB6, ATP6AP2, REEP5, CRYZL1, PTMS, POLR2L, FRYL, WWTR1, TRIOBP, EIF2A, DNAJB12, RPL28, RAB5B, CEP85L, DPYSL3, DIS3L2, AKAP8L, ATR, RALB, TIMM10, KLC4, EIF4E2, RUVBL2, ANKRD28, NTMT1, EPHX1, EIF3I, AVL9, TMED1, SNX9, SAMD4B, TXNDC9, SCPEP1, RSU1, TUBB, ATAD1, HNRNPAB, ASCC3, LANCL1, ETFA, ZFYVE16, SEPTIN10, CD99, CAPNS1, EXOC3, NEK9, RANBP1, SDAD1, LCLAT1, CD276, UTP25, ATP5MJ, HK1, ANAPC5, SPTLC2, CDC27, AP3B1, CCAR2, NELFE, FXR1, TMX1, TIAM1, RPL13, RAB1B, TUBA1C, MBOAT7, TLE3, HELB, IPO7, DUSP12, RPL31, RCOR1, BZW1, ABHD16A, HSDL1, KARS1, USP24, RPS8, IFI35, KIAA0319L, RPL37A, BLOC1S3, TARS1, DPY30, SPTAN1, RPF2, MKLN1, RAP1B, TMEM43, POLR2K, USP10, EPS8L2, THEM6, RAD50, GIT2, NDUFS8, LBR, FAF2, SLC39A10, BCLAF1, LRBA, TMX3, HEXB, SLC7A5, KAT14, TM9SF2, VPS50, MRPS18B, PLBD2, PSMD2, ANK2, EHBP1L1, ATP1B3, PRPF19, CISD2, FAU, CD44, SORBS3, ANXA3, ELP3, TTC1, SMU1, FMO2, MICOS13, SNU13, IKBKB, FASTKD4, PIK3R1, ATP5ME, ACSL3, CHD4, MT2A, MTMR1, EIF3F, HAUS5, KLHL11, LITAF, DYNC1LI2, ASCC2, U2SURP, DTNBP1, RAPGEF6, CPT2, CLEC16A, TXNRD2, GFUS, CMSS1, PPP6C, PPP6R2, CFAP298, SUPT16H, ACADSB, ADD3, FKBP8, BSG, CHERP, ITGB1, CFDP1, FKBP9, R3HDM1, GIT1, DAXX, OXA1L, KRT8, RPL11, EMD, TUBGCP2, RBM25, PAXBP1, MTARC2, WRNIP1, PYCR3, XPO6, TRMT112, WDR3, TAF9, MRPL57, PUM1, RPS6, CTSL, LAMC1, UGGT1, CCZ1B, SSRP1, PDXDC1, PSAP, VMP1, NFKB1, PPP2CA, MIS18A, CERS5, GCDH, PDHA1, DYNLL1, PEX1, NT5DC2, PPP3CA, HSPA1B, GET3, CDKN2C, SAAL1, ISYNA1, MRE11, TRAPPC11, STT3B, DNAJC13, PSMA3, PPP1R10, SH3BP1, DEGS1, ARHGEF2, SLC29A1, YIPF4, DIDO1, GNG5, CPD, HMGA1, DNMBP, POLR2H, HDAC8, RAB11FIP1, COPS7B, ZNF316, TMEM87A, OS9, UBE2I, ATP5PF, FEN1, NCEH1, MMS22L, SCAMP1, TTI2, HDAC1, KBTBD6, MAD2L1, SRSF7, COASY, COPG2, EARS2, A1BG, USP11, UQCRFS1, MT1F, MED20, RB1, PELO, THOC2, SERPINH1, NUBPL, RCE1, KDELR2, CHCHD10, TRAPPC1, TMEM165, ECI2, WBP11, STRIP1, TUBA1A, LRRC47, CHRAC1, DSTN, DCTN1, PDCD2, MVP, CD81, GHDC, MRPS27, LPCAT2, POLR2B, SMG8, CLPP, EBAG9, ERGIC3, SCO1, TUBGCP3, RPS19, CLIP1, HSPA4L, MACF1, CDS1, AP3D1, RPL35, RPL32, SUPT4H1, DUSP9, MRPL46, TTK, CKAP5, PRPF40A, TRAPPC13, MIPEP, SDHC, PCYOX1, LSR, IDH3G, SAP30, SCAF8, RDH11, COTL1, GOSR1, ARF4, AGAP1, BAG3, NOMO2, AMOT, MRPL40, EML4, RPS12, L3HYPDH, GGCX, MOCS3, ACYP1, H3C15, SMARCE1, DARS1, DYNLL2, PLOD1, LRRC59, HDAC6, PSME3IP1, SAP130, SLC1A3, PPP6R1, DCAF7, SMARCA5, UBQLN4, ADD1, P4HB, TAPBP, AKAP8, GYG1, NQO1, WDR4, LPP, ESPN, PTP4A2, PSMA6, EREG, DIABLO, BZW2, LRPPRC, TYMP, GTF3C4, VDAC3, TMCO1, TM9SF3, MAGI3, USP15, NF1, MRPS24, GATB, FOXK1, PPT1, RALBP1, VMA22, NDUFA5, POLA1, IGF2R, PPP1CB, LUC7L2, BOP1, SNAP47, SMC2, NUP205, BABAM1, RRAGC, XRN2, HERC4, SPART, HADHB, TACC1, NDUFS7, PNPLA2, FBXL12, NDUFS1, TMEM106B, KRT6C, RPP25L, SEC23IP, SSR4, KPNA4, IGF2BP3, CCDC6, TERF2, PSMD5, RPL18, NUP58, GET4, ASF1A, DLG1, ARL2, UBQLN1, TRAPPC8, CLASP1, COX7B, TARDBP, SEC22B, SFN, GIGYF2, TMED4, PES1, RAB6A, DPYSL5, GANAB, SLC38A1, ZNF503, LSM6, ADIRF, MRPL14, DDA1, BTAF1, DCTN2, SERPINC1, RNPS1, MAP2K1, PISD, PFKM, PRKAB1, PRIM2, AIMP2, ATL2, CYB5B, COPS2, WNK1, C8orf33, MSH6, SAP18, TIMM44, HSD17B11, NEMF, MTDH, MME, TAGLN2, RNF40, HMGN2, PBXIP1, TRIM24, DTYMK, RPL21, GEMIN6, EXOC1, RALA, RPL9, TCEAL1, RALGAPA1, STT3A, MED6, MTX1, PLEKHA1, MTOR, PDS5A, EDC4, OSBPL11, BPTF, VBP1, KRT19, ABHD10, FAM234A, ABCB7, PLPP2, PUF60, CUL3, LGALS1, RTN4, TRAPPC2L, ASF1B, TOR3A, SCD5, TUBB2A, FSCN1, GPD2, HNRNPM, DHRS11, RPL18A, ACTR10, SCLY, HOOK3, HEXIM1, CSDE1, LUC7L, SH3GLB1, AP1S2, FAR1, MED23, TAMM41, HSPA8, ADNP, SEC11A, ATP5MK, FDXR, ERCC6L, ALDH16A1, MYL6, PKM, PDP1, CLSTN3, ARL2BP, TMEM109, TIMM9, EXOC8, STRN4, RPS27A, GNAS, VPS16, PPP4C, NIF3L1, MYCBP2, PSMB6, STK26, SCFD2, CREBBP, AFG2A, PDCD6, SLC25A6, HAX1, PROCR, CPSF3, XPOT, ARCN1, SUPT5H, HSDL2, EIF4A1, NUP43, UHRF1, MRPL45, AHNAK, TRMT5, LSM14A, GC, CYC1, RFC1, CC2D1B, IRF2BPL, COMT

Column: 41467_2025_56303_MOESM5_ESM.xlsx-3_AssemblyStateCompare-phSEC-All_identified
Genes (1485): PSMA3, PGM3, ANLN, AMOT, RB1CC1, LRRC47, GPSM1, PRKCA, SUGT1, ZNF768, POLR3C, DOCK5, PPME1, RPLP2, GAPVD1, IQGAP3, STT3B, MACF1, ERBB2, RIPOR1, SEC22B, PGRMC1, ZNF638, NCBP1, CLCC1, SPDL1, HSPH1, PKM, ARHGEF12, TSLIG2, DOCK7, DCBLD2, SKIC2, VPS50, POLD3, TAF6, CD2AP, GSK3B, AFTPH, PDZD8, TPD52, THRAP3, PSMB7, DDX55, CXADR, BCAP31, UBE4B, BBX, RCHY1, DCAF6, SLC16A3, UBA5, INTS12, CREBBP, DNM1L, FERMT2, RBM4, ESF1, POLR2A, GBF1, MARCKS, ACAP2, AHNAK, FTO, USP5, C11orf58, USP15, STK11IP, GAPDH, ESYT1, DDX21, MCM2, SLC4A1AP, KIF1A, DNPH1, ITGA2, PLEKHF2, RPS2, ARHGAP29, C2CD5, TARS1, CHD8, SERINC1, SEPTIN9, CCZ1B, NMT1, KIF1B, HSF1, EEF1B2, EHD1, PIAS1, PSMA6, RBM33, GPAT3, POP5, EIF5, APEH, ACIN1, PSMD2, RAVER1, RANBP1, FNDC3A, TXNDC9, MAPT, WRNIP1, CTNNA1, PRKAR2A, DGCR8, MYH9, TMEM115, BRAF, SLC3A2, RO60, CEP85, NAP1L1, CBX3, USP7, PPP1R12A, CDC42BPA, MIS18A, ARID1A, HELLS, CANX, XRCC6, FLNC, SYAP1, VPS13C, ARID3A, NUP153, CHD3, SF1, DBNL, RAN, BYSL, NUP160, CFDP1, HNRNPA1, MCM4, TMPO, MYO18A, POGZ, MTMR1, FASN, PTS, KDM3B, FNDC3B, CLEC16A, SDAD1, BOD1L1, COPE, TONSL, MRTFB, VDAC1, JUP, BUB1B, DYNC1LI2, NPLOC4, FKBP15, GSR, AHSG, BLVRA, ARL3, VAMP2, CHMP2B, RNASEH2A, PDPK1, ATXN2L, GART, RAD9A, ATIC, RPS6KC1, ARHGAP35, LSM12, CRKL, BORCS5, MIOS, STUB1, RAD23B, SGPL1, ECPAS, EPB41L2, ROCK1, MAGI3, YBX1, FANCI, IVNS1ABP, CIC, HERC1, KHSRP, MBOAT7, ATP13A3, STAT1, IMPDH2, IGF2BP3, FOXP1, HMG20A, RANBP3, PLEC, RCOR1, NUF2, AKAP13, PGK1, CDK2, MAP2K4, USP4, TRIM47, EIF3K, CCDC97, RBM17, ZC3HAV1, PARVA, CHEK1, NUP93, ARK2N, CHD1L, RMC1, SBF1, MIER1, ITSN2, HDGF, NUCLEOLIN, CTTN, GEMIN4, PHB2, PFKP, UBA1, DDX54, EIF3D, TLE3, SPTBN1, PDIA6, MON1A, DHX36, TLK1, TBC1D22A, UMPS, ESYT2, SLK, MAT2B, CTNNBL1, NSFL1C, GDA, CXorf38, ARFGEF1, EI24, BCKDHA, KGD4, HNRNPU, WDR59, REEP4, CAVIN1, ARFGAP1, GCC1, TXLNA, IGF2BP1, ITPRID2, FNBP4, AMPD2, PPP2R5D, DCP1B, ACACA, MORC3, SMN2, ANP32A, ITGB4, USP9X, SLC29A1, PTK7, GNL1, ESRP1, GNAS, VANGL1, HSPA4, SRRM2, MYBBP1A, USP14, PSMD1, MCM3, KRT1, TIMELESS, DUT, NRDC, MTDH, GPN1, LDHB, YBX3, BCL2L2-PABPN1, PALLD, ABLIM1, TBC1D5, MVB12A, SACS, SRRM1, PTPRA, CPNE3, ITGA3, SLC39A14, HSPA8, WNK1, EIF2AK4, RPS27, UBTF, BAP1, RAD50, ANP32B, ANAPC1, BAG2, SEC31A, PACC1, HACL1, TEX264, MAP4K4, PKN2, SCAMP3, CTPS1, TOM1, MAP2K1, MOCOS, EIF4B, DENND4C, SNX3, CDK7, RETREG3, FAM91A1, CARMIL2, FTH1, MIA2, RNF214, CDS2, MOCS3, POLA2, PTPN12, ANKZF1, NUMA1, PAPOLA, TLE1, CCDC86, AKT1, RAPH1, ABCC1, RBM39, NKIRAS2, GOLGA3, SELENON, ANAPC2, TIAM1, ASH2L, DYNC1H1, RAD23A, SOS1, SGPP1, KLC2, BTF3, MATR3, ATP2B1, SAAL1, CCDC186, GTF3C3, SF3A1, PDXDC1, BAIAP2, DBN1, KNSTRN, SH3KBP1, SEPTIN7, SUB1, HLA-A, ZNF609, UBE2O, MAP2K3, PRRC2A, EIF4G1, ARFIP1, COASY, EPRS1, CLTC, TP53, PROSER2, CWC22, ABI1, MIEF1, RAMAC, WIPI2, TGOLN2, NPEPPS, TMEM245, H1-10, SSR3, ALAD, ARHGEF1, DNMBP, RPS6KB1, SIPA1, NBN, NOP2, MED1, BRD8, YTHDF2, NHLRC2, HEBP2, KMT2C, OSBP, SORT1, SRGAP2, GRIPAP1, CLIP2, RER1, ATL1, SUDS3, MYO6, GYS1, EIF3G, PRRC2C, TRUB1, ARID1B, GSDMD, ADAT3, KIF1C, HSPB1, ACSL3, PPP4R2, BCR, TPI1, NUP98, SACK1D, ARHGEF16, REPS1, METTL16, NSUN5, NUP188, EIF3H, NAP1L4, BCAS3, EPS8L2, YWHAE, MEPCE, RPL34, PAK1, MYH10, TERF2, PHF6, SPG21, IGF2R, HARS2, EEF2, PPFIA3, PARP4, CTR9, CARMIL1, CLASRP, NCAPH, DTD1, FLII, HELB, RPS3A, DCP1A, ADD3, XPO6, CNOT2, NFKB1, PAM16, XPO1, RABEP2, GTF2F2, PRPF38B, SET, DYNC1LI1, RNF31, FOXK1, GOLGA4, SZRD1, CDC26, VCP, MRPL9, MAGED2, N4BP1, SRSF11, NIBAN2, IRS4, ENO1, RRP1B, LRRFIP1, OTUD4, GIGYF2, CCDC85C, SLIRP, CLIP1, SYVN1, PML, DNMT1, HEATR6, SETX, RPS3, ATP5F1B, RAB1A, NUFIP2, PPM1F, BCLAF1, CDK13, CAP1, CAMKK2, OSBPL11, EIF2A, SCAF8, WDR44, EEF2K, SNX17, QRICH1, BIRC6, FCHO2, NCAPG, PCNP, ATG4B, PEA15, RB1, EIF4G3, CCT4, TRMT112, CLASP1, AKT1S1, SRRT, MAD1L1, RRBP1, ANKRD10, THOP1, IGF1R, EZR, TSC2, MAPRE2, PUM2, CHTF18, KLC4, STAT3, R3HDM1, CDC42BPG, EPS15L1, LIG3, VPS13B, NUP210, SLC4A7, ANKRD17, CAMK1, TCEA1, DCAF8, RAPGEF2, VCL, DUSP9, UGDH, PGM2, BCL9L, GTF3C2, RCAN1, ARCN1, PCF11, PRKAR1A, FNBP1, HNRNPH1, ZC3H18, C2CD2, GFPT1, EHD4, BAIAP2L1, PTGR2, HERC2, DHCR7, PABIR1, ROCK2, DTL, SPTAN1, GPRASP2, PI4K2A, RPS8, TRIOBP, MOCS2, MTMR2, PSMF1, ZNF574, IRF2BPL, CHORDC1, IQSEC1, RIPK2, SMPD4, RPTOR, VDAC2, RTKN, HSPBP1, TRIM28, TPD52L2, EDC3, SEC63, ADD2, GINS2, CHAF1B, FRYL, MFF, MED24, CHMP7, HTRA2, SLC39A7, BRD3, CEP170, MEA1, CCDC6, PRKAR2B, NOP58, GGCX, SNAPIN, CNOT3, XPO4, MAP3K7, PDCD5, CHLSN, TJP1, RRM2, KDM5C, ATG9A, RNF113A, ATF7IP, UBR5, SLC20A1, UBXN1, DAXX, RAB11FIP1, SUPT6H, MDP1, EIF4ENIF1, INTS3, RIN1, SERBP1, BRAP, LSR, ELAC2, PNPLA6, PSEN1, RALGAPA1, UBA6, PDE5A, MAP4K5, RPRD2, SLMAP, AKAP11, USP11, ZMYM4, LMNA, PRKD3, MON2, UBAC1, EIF3J, PPAN, EPPK1, DSN1, TBC1D4, WAPL, WNK3, RPS6KA5, TNIP1, HECTD4, ATP11C, EIF3A, KARS1, PAFAH1B2, MCM6, NSRP1, NUP50, NAA15, DMAP1, UBR1, DLGAP5, CEP55, PTGFRN, IRS1, LRRFIP2, HAUS6, ABI2, RPLP0, TELO2, EPHA2, MICALL1, AEBP2, ASPH, SMC5, UCHL3, GMPR2, HNRNPD, OCLN, UBXN7, STBD1, COPB2, NOP14, RPS6KA3, PPP1R14A, BAG3, IRF2BP1, BAZ1A, ZC3H15, RPUSD2, MED8, LSM8, ABL2, USP10, NCAPH2, CKB, NME1-NME2, TBC1D10B, PTK2, PPA2, CCDC25, ERC1, ARHGEF7, STRIP1, PDLIM5, IRF2BP2, S100A11, STARD10, VPS4A, PPP1CB, RBCK1, PFDN4, LASP1, CAP2, COG3, NOB1, MTA3, RIF1, ATRX, ABCC4, RPAIN, DNAJC5, PLIN3, EDC4, FOXO3, ANKHD1, GMPS, LGALSL, AKAP8L, CUL3, VPS26B, CSDE1, EIF5B, RAB3GAP1, WDR26, LUZP1, GIT1, RSRC1, NOM1, DDI2, NCOA3, CERS2, GOLGA5, ATP2A2, ACSS2, BBLN, PDHA1, CUL4A, HSP90AB1, LARS1, ACTL6A, TSNAX, NT5C, EIF3C, MPZL1, PEBP1, DDX39B, SEC14L2, AP3D1, SND1, U2SURP, DKC1, SMAP2, VCPIP1, SEC62, TSC1, TXLNG, ZNHIT6, PWP1, MT2A, WDR7, EIF4A3, RANBP9, SHTN1, C17orf75, CDC23, RANBP10, DSTN, NHERF1, WIPF2, TACC1, G3BP1, UCKL1, ARL2, GGA3, STAM, RABEP1, SCAF4, TP53BP2, HUWE1, GTF2I, STRN4, BICD2, FLNB, LARP7, PPIP5K1, UNK, SMARCC2, SKA3, SLC6A15, ZRANB2, KIF15, SPAG9, PSMC4, MDH1, UBAP2L, RPS6KA1, CBL, SMARCA5, DPF2, FAM114A2, ZC3HC1, ELP1, ACBD3, USP47, EPN1, DTNBP1, LAMTOR1, DNAJC2, API5, NAB2, DCK, CNOT12, NLN, SYMPK, PI4KB, ATRIP, KNL1, NUP155, CLNS1A, ZFYVE16, RAI14, TMX1, DSP, TWF2, CSRP1, BET1, TRA2B, SNX4, FKBP3, RPP38, CD2BP2, NRF1, TMEM230, BRD2, NELFB, UNG, KIF21A, SURF6, SPINDOC, GATAD2B, NUP62, SEC23IP, NPM1, DCAF1, DPYSL2, TNIK, LIMD1, MTMR9, PBRM1, VIRMA, ATR, RPP30, PDE12, NOLC1, GEMIN2, RNF14, KIF5B, PAXX, CDC37, PHKA2, DDX20, CDAN1, SKP1, MYO9B, NSMCE3, LMNB1, CAST, NAPRT, TAGLN2, CDKN2AIP, PPFIBP1, HDAC1, CUL4B, DIDO1, HTATSF1, CDK9, TOR1AIP1, MET, MID1, PPP1CA, SAMHD1, CLASP2, DDA1, TKT, ALDOA, MTA1, PLA2G4A, USP8, UBR4, PLCB3, SMC4, STX7, SH3BP1, MMS19, HEATR5B, PLCG1, NCOR2, BCL2L12, VAPB, ATG16L1, PPP1R10, NANS, ANXA2, POP1, SRSF1, C9orf78, TPMT, HP1BP3, RPL18A, MAP2K7, HSP90AA1, PARG, APRT, RABGAP1L, AMFR, CCAR1, BPTF, ARL2BP, AKAP1, SLC12A2, TACC3, KIF4A, MAPRE3, DR1, EBAG9, KRT8, TFIP11, CARS1, RSL1D1, OCIAD1, OTULIN, WASL, GRK2, ANXA1, WDR43, STARD3NL, COG7, AGAP1, HECTD1, SF3B2, EIF3F, RPL37, PPP1R14B, RBM12, SCLY, TTLL12, ARHGAP12, TLE4, SRA1, PKN1, UBL7, DPYSL3, SPR, TTC33, SLC4A2, WDCP, CAD, TFG, EXOSC9, TCOF1, PBDC1, FOXK2, BABAM1, TAB1, EIF4EBP1, CMTR1, SCYL2, TRMT1, CTDP1, SLC19A1, MAP4K2, TP53BP1, PXN, TRIP10, NFKB2, ARPC5L, CHEK2, CTNNB1, SH2D4A, CSNK2B, RBM27, DLG1, ADGRE5, FDX1, CCT3, WRAP53, TRIM72, LRBA, RRAS2, EEF1D, TRAPPC12, LEO1, NEK9, DESI1, PRKACA, MAP3K4, BRAT1, FANCD2, PABIR2, ASAP1, STRN3, TRIP11, EIF2B5, NASP, CTU2, PCYT1A, TCF25, PTDSS2, UHRF1, OPTN, JPT1, EHBP1, KCTD12, MSH6, COG1, HTT, H1-4, IWS1, RBM7, IRF6, HDLBP, SLC35B2, RBM26, CDC5L, CXXC1, SON, SNX12, CTTNBP2NL, ERRFI1, PACSIN3, RANBP2, DUS2, HMGA1, PGAM1, PTMA, QARS1, PRKAB1, STK10, SORBS3, ARHGEF2, HLCS, SRP72, DNM2, FLAD1, DMXL2, AAK1, ACLY, DCTN6, ARHGEF11, INTS8, NUCKS1, BET1L, HDAC2, LNPK, TPD52L1, DCAF15, PEX19, PATL1, CTNND1, CCNK, TBCB, TBC1D9B, TRIM33, VPS35, RPS17, DHX16, MRE11, GPS1, PIK3R4, PARN, BACC1, MED12, GDI2, GPI, FIP1L1, SAP130, GSE1, RPL12, PCBP2, SRSF7, GTPBP1, RASAL2, LRWD1, TMX2, HADHA, DHX9, DBR1, COPA, RPRD1B, HSPA1B, CD276, USP24, NEDD4L, PPIL4, SRSF6, LRCH4, SIN3A, NDC1, CALD1, IGF2BP2, PGRMC2, DAG1, RBBP5, SBNO1, TRAFD1, MAP1B, ATXN7L3B, NFATC2IP, LSM14A, OSTF1, PDAP1, SGTA, RPL17, TOE1, RPL31, NF1, TPR, PPP6R1, CCAR2, EIF4EBP2, FTSJ3, NRBP1, PRPSAP1, WDR47, HIRIP3, LIG1, SSH3, BOLA1, OSBPL3, TTK, PRKDC, SSB, STMN1, SNX2, RPL4, PA2G4, WDR11, CNOT4, SEC22A, CSTF3, HNRNPK, STK38L, POLDIP2, MAPK12, CHD4, METTL14, YEATS2, TJP2, RPS6KA4, RPL14, DOCK1, SPAG5, ATXN2, PAK2, MSN, WDR4, RAD18, SNW1, NCAPD2, SHMT2, STIM1, STIM2, LRCH1, ADD1, LYAR, KIF11, TRIP12, PUM1, SNTB2, FBXO6, ESPN, TERF2IP, PCBP1, DIAPH1, EXOSC5, MYCBP2, ABRAXAS2, THUMPD1, STX12, YAP1, ACTR8, TRRAP, TOP2A, HPRT1, PPP1R7, CCDC167, HNRNPUL2, NEK1, LLGL1, PSMA2, RANGAP1, PALM2AKAP2, ARL6IP4, SCRIB, TRIM25, EPS15, PTGES3, MCMBP, KIAA0930, MLLT1, PGM2L1, RACGAP1, RALBP1, KPNA2, NDRG2, QSER1, PSMD11, EPB41, POLR1G, ACTB, MMACHC, SUMO2, SLC35F6, PRPSAP2, PSMG1, NCAPD3, USP28, RTN4, GTF2F1, GGA1, GORASP2, FRMD8, BCAR1, EXOC1, PRKCD, PPM1G, USP33, ILF3, KTN1, PHKB, ATN1, PPP6R3, PI4KA, SMARCC1, HOMEZ, MORC2, ARFGEF2, HDAC4, GSS, LMNB2, HACD3, UNC45A, SRF, HCFC1, ERCC6L, PAICS, LARP1, WDR77, RFC1, CIT, THOC2, PAGR1, PFKL, SIRT1, TSSC4, EIF6, ANKS1A, MAVS, NAA30, ZBTB21, ARHGAP18, HGH1, RAF1, PTDSS1, PELP1, NUP214, MSI1, SYNRG, BRD4, PRCC, SEC16A, APIP, DFFA, MLF2, AFDN, INTS1, PRKCI, HNRNPUL1, EPB41L3, LBR, SRSF2, NCOA2, RBM8A, ITGA5, OTUB1, SLC12A7, DIS3, DDX23, ARHGEF18, PGM1, TTF2, MAP2K2, ZYX, ASPSCR1, SLC1A5, HDGFL2, SIRT6, CPSF3, RBM10, CCT8, BCKDK, GATAD2A, CFL1, DNAJA1, ERMP1, EML4, UFL1, SEC61B, DNAJC9, MIA3, MARK2, PDS5B, DYNC1I2, EIF2AK2, CPSF6, IARS1, UBL4A, ZCCHC8, PSMC1, SDE2, TOMM70, FLNA, YRDC, EMD, SSRP1, PNPO, SETD1A, ZNF318, PRKAA1, CARHSP1, MADD, TALDO1, RPA1, AP1M2, TPBG, SQSTM1, RXRA, MAP1A, HARS1, NELFE, TWF1, CHCHD3, FUBP1, TUSC1, ANAPC4, EGFR, NAA10, MARS1, DPY19L1, ZNF579, POU2F1, HAT1, CDC42EP1, GTF3C1, NUDC, CAMSAP3, PNP, RCC1, PSME3, TRIM24, MTOR, CDK1, WARS1, SMARCD2, BCL10, CHAMP1, CUX1, PSMA5, RABGEF1, RELCH, SNX1, CYB5B, RING1, BSG, MVD, PAK4, WASHC2A, CD44, CLUH, WAC, KLC3, GIT2, RPS6, SEPTIN2, ITSN1, TMEM201, PIK3R2, CHAF1A, TMCO1, SMARCA4, POLA1, EIF4G2, SLC16A1, STIP1, MARCKSL1, DLGAP4, NEFM, DDX24, LUC7L, EIF3B, STK26, PPP6R2, ABCF1, INPP5F, PTBP1, PDCD4, AP3B1, HS1BP3, BCL2L13, DNAJC19, YTHDC2, ARHGAP1, DDB2, APPL1, KCTD3, YJU2, ARPP19, YWHAQ, DENR, PEX14, NIPBL, SLC38A1, DCUN1D5, ZZEF1, PSAT1, IREB2, PSIP1, OGA, TADA3, ZMYM3, DARS2, MED14, EREG, AKAP12, CDK12, MAP7D1, IRF3, U2AF2, TIMM8A, BAG6, RAD21, CKAP4, PDS5A, RNF20, RNPS1, TMF1, ZMYND8, STX10, DOCK9, WFS1, GPATCH8, ADAM9, NOTCH2, CIAPIN1, CRK, LAD1, ZNF316, FHOD1, OGFR, FAF1, ISCU, LIMA1, NUP88, SAMD4B, UBAP1, GOSR1, SCFD1, TBC1D15

Column: 41467_2025_56303_MOESM5_ESM.xlsx-3_AssemblyStateCompare-phSEC-Both
Genes (1178): THUMPD1, PLCB3, AHSG, ABRAXAS2, DAG1, ERCC6L, PPP2R5D, DSTN, RABEP1, VAPB, SKIC2, SERBP1, MAP7D1, ANKRD10, KIF11, UBL4A, OSBPL3, SLC12A2, CNOT4, DLGAP4, CTU2, REPS1, SDAD1, KIF1C, LRRFIP2, HSF1, NSUN5, SCLY, BABAM1, MCM4, DDX54, SND1, TMEM230, ILF3, MVD, NELFE, FOXK1, PAK1, DGCR8, CNOT3, CCT4, FNDC3A, MAPK12, ZC3HC1, PGK1, SAP130, USP5, IQSEC1, SNX4, PTPN12, LMNB2, REEP4, SCYL2, RBM10, EBAG9, ASH2L, SKP1, ZBTB21, TBC1D15, INTS3, TTLL12, PDCD4, RXRA, TOE1, LIMA1, CD2AP, FANCD2, NUP93, RAI14, DSP, GOLGA3, BOD1L1, MYO9B, EIF3H, USP15, TXNDC9, RPLP2, PTK2, MYH9, PCNP, ARL3, LSM8, DIS3, ARHGAP12, ESYT1, ADAM9, TFG, BAP1, SKA3, RRBP1, ZNF609, ITGA5, DYNC1LI2, IRF2BP2, CLEC16A, PRKCD, BLVRA, PEX19, PRKAR2B, C9orf78, PAK4, STRN4, SIRT6, ARID1B, NUDC, DHX36, LRRFIP1, MYO6, RPS3, SEC63, INTS8, U2SURP, NUP50, AKAP11, YTHDC2, NHERF1, PTDSS1, POP1, HAUS6, PELP1, BET1, CCDC86, CNOT2, FRYL, MATR3, ATXN2, AKAP8L, TIMM8A, UBXN1, UBR4, PTMA, TIAM1, DYNC1H1, NUP188, MAVS, PAICS, RB1, DYNC1LI1, PSMF1, ERRFI1, PPP1R10, FIP1L1, CTPS1, CAP2, PSMA5, FOXP1, GTF3C3, PPP1R7, TWF1, EPHA2, HDLBP, ANKHD1, EPS15L1, MED12, EIF4B, SGPL1, CHAF1B, LUC7L, SDE2, PI4KB, ECPAS, TNIK, MED24, KLC4, ROCK2, SYVN1, SLC19A1, HLA-A, CLTC, TBC1D22A, CTNNA1, CSNK2B, NUCKS1, GSE1, SPTAN1, DDA1, ZNF316, PLCG1, CHCHD3, ATF7IP, SYAP1, CIC, AMPD2, ATP5F1B, SUGT1, MYH10, IQGAP3, YBX3, NDC1, DCAF1, MARCKS, SRSF2, NIBAN2, PTGFRN, EXOSC5, MON2, IGF1R, UCHL3, SIN3A, OGFR, NKIRAS2, GTF3C1, NUP160, RETREG3, SUPT6H, KIF1B, PFKL, BCAR1, RPL34, NEK1, KTN1, ZCCHC8, HOMEZ, DIAPH1, UFL1, ACTL6A, CTNNBL1, AFTPH, PUM2, BCL2L13, SF1, ZC3H15, DNMT1, WFS1, PAGR1, RPAIN, CCDC97, FTO, SSR3, RANGAP1, STK10, JUP, TOM1, ABCC1, EIF4G1, ARCN1, DCAF15, NANS, API5, INTS12, CHEK2, HSPBP1, EDC4, HMG20A, MIER1, SMN2, UNC45A, MED8, RRP1B, PGAM1, TKT, SYMPK, PSMB7, PSIP1, GTF2F2, GTPBP1, KDM5C, EEF1D, NEFM, ATG4B, EIF5B, ACTR8, PCBP1, NFKB1, C2CD5, RBM17, SF3B2, TRIOBP, AAK1, MOCS2, NUP98, POLR1G, PA2G4, MCM3, LYAR, NOM1, TSC2, IGF2BP3, CRK, BET1L, FNBP1, ABLIM1, GRIPAP1, CDK1, HNRNPU, BRD8, SAMHD1, EIF4G2, RANBP1, NAA10, DYNC1I2, PPAN, PARN, OGA, RPL31, ZMYND8, VPS50, CKAP4, EIF4EBP1, NOTCH2, PCBP2, THOP1, KLC3, DNAJC5, HARS2, TTK, THRAP3, PHB2, SLC4A2, USP24, CTNND1, PUM1, SIRT1, GFPT1, COPA, TOMM70, GPATCH8, ANP32B, BRD3, EIF3K, PROSER2, AFDN, CUL4A, SLC12A7, RFC1, SHMT2, ARPP19, GPSM1, POLA2, EZR, SET, PRKAA1, PDAP1, CALD1, GMPS, TP53BP2, RABEP2, CHORDC1, SRF, PML, DNMBP, ARL2, LIG1, ATP2A2, MED14, SLC6A15, SZRD1, ERC1, METTL16, ARHGEF18, GPRASP2, AKAP12, MEPCE, PNPLA6, SRP72, RB1CC1, CD44, PLEKHF2, TMPO, WASHC2A, CUL3, TSNAX, EHD1, DNPH1, PBRM1, CAST, SCAF4, TPI1, PPP6R3, RSL1D1, UBA6, PI4K2A, AKAP1, NCAPH, GOLGA4, SRRT, RNPS1, TSC1, MET, DDX23, TRIP11, EIF4ENIF1, SNX2, EI24, PRKAR2A, NBN, RAB1A, DIDO1, GTF2F1, MTA3, HNRNPH1, SH3BP1, HSPA1B, C11orf58, WNK1, GPAT3, DNAJC2, PGM3, PGM1, CKB, NMT1, LBR, C17orf75, MBOAT7, ZNF638, POLD3, CHMP7, RPL14, EPB41L2, TPD52, NOP14, SBF1, RANBP9, SRSF6, SMARCC2, GOSR1, RING1, PPM1G, SNX3, FLAD1, HADHA, HNRNPK, COASY, BCL2L12, ESRP1, GGCX, CAD, SLC1A5, RPS6KB1, EEF2, MEA1, PPFIBP1, PAK2, YEATS2, STK26, GINS2, SH2D4A, SEPTIN2, PRPSAP1, LAMTOR1, STMN1, YWHAE, SH3KBP1, MMACHC, PTPRA, TSSC4, LSM14A, CLASP2, SNX12, RNF113A, DPF2, CHD4, SLC29A1, GART, PDXDC1, MAP4K5, FTH1, CXADR, HEATR6, SEC31A, CHTF18, TPR, ARHGEF1, HLCS, MAT2B, RPL17, MSI1, MRTFB, RPS2, OSTF1, NRBP1, RCC1, PEBP1, KIF21A, DPY19L1, RPLP0, MTDH, MFF, TLE1, SLC20A1, PSMD2, NHLRC2, INTS1, KIF4A, RBM33, ESYT2, UBE2O, EIF2AK4, RNF31, KDM3B, NPEPPS, ATN1, ITSN2, HMGA1, GNL1, DARS2, MED1, RPL4, MAP1A, TRAFD1, NRF1, COPE, IGF2BP2, RPA1, PSMA3, RCHY1, HDAC2, HTT, FAM91A1, RAD9A, DDB2, CCT8, TUSC1, PABIR2, CAMK1, BPTF, CLIP1, POLA1, BAIAP2, PSMD11, ELP1, ARID1A, NCAPD3, USP4, RPS3A, OPTN, RALBP1, PRKCA, STT3B, EIF3D, DENND4C, TOP2A, PXN, NUF2, DOCK5, COPB2, YTHDF2, ARPC5L, QARS1, PGRMC2, ATR, USP8, DOCK7, ESPN, NUP210, SERINC1, KIF5B, PSAT1, ATG9A, RAD23A, EIF3J, TBCB, LARP1, HSPA4, TP53BP1, GBF1, OCLN, CARMIL1, CXXC1, ADAT3, CCT3, AP3D1, TWF2, CHMP2B, PI4KA, FASN, PARVA, CDK13, EIF2A, ALDOA, RNF20, AMFR, NCBP1, RO60, GOLGA5, WDCP, NLN, DOCK9, SMARCA4, BBLN, SEC22B, HSP90AA1, EIF6, PRKACA, MSH6, MAP2K2, TARS1, LIMD1, ANAPC2, ATP11C, TMEM115, PDCD5, EHD4, TMX2, WDR4, FAF1, SPAG9, UNG, GMPR2, STK11IP, FANCI, HARS1, CTR9, MORC3, MYBBP1A, DFFA, SON, PPP1R14B, MYO18A, EIF3G, ABCC4, XPO4, RPS6, EIF2B5, STIP1, ATP13A3, NSFL1C, ZFYVE16, STX12, LNPK, MIA3, HDGFL2, PSMA6, DDX39B, GDA, NCOA3, CHD3, ITGA3, CXorf38, PARP4, CDC5L, TCEA1, TLE3, HPRT1, TMEM201, ZC3HAV1, GATAD2A, MAPRE2, PPIL4, DMAP1, KCTD12, AGAP1, CDK2, SRGAP2, TJP1, TBC1D9B, CANX, POLDIP2, RELCH, TMCO1, RABGEF1, AKAP13, NAA15, PDLIM5, PDPK1, SCFD1, CAMSAP3, AP3B1, EGFR, OTUD4, TRUB1, PRRC2C, NUMA1, NAPRT, CYB5B, CEP55, RPS27, SSB, H1-4, TLE4, RPP30, LRCH4, HIRIP3, FBXO6, SSH3, TACC3, WDR77, NCAPH2, ABI1, ARHGAP18, TXLNG, ANAPC1, EIF4G3, EIF3A, SCRIB, FOXO3, HEBP2, SMARCA5, DNM2, EPPK1, WASL, SNW1, NUCLEOLIN, TP53, RIF1, CLUH, LUZP1, RBM8A, TTC33, LEO1, SLC16A3, NCAPG, VDAC1, PAPOLA, CHAF1A, CWC22, HACD3, TMEM245, CEP85, MLLT1, PFKP, ADD1, ASPSCR1, NT5C, LRCH1, SLK, DNAJC19, EIF4A3, COG3, CLCC1, PIAS1, CSDE1, SRRM2, MAP2K1, TPD52L2, DBN1, MAP4K4, RRM2, IRF2BPL, NAP1L1, PCYT1A, RAN, DAXX, DHCR7, CLIP2, SEPTIN9, LMNB1, NPLOC4, U2AF2, UNK, SF3A1, APEH, ZNF318, KIF1A, NEK9, BOLA1, CBX3, EIF3F, RPP38, PPP6R1, ITPRID2, AKT1S1, DDX20, CD2BP2, HP1BP3, KIAA0930, DDI2, STAT3, GIT2, CFDP1, BRD2, HGH1, VPS35, FHOD1, PFDN4, IRF3, RAB3GAP1, EDC3, LARP7, ARHGAP1, IGF2R, NCOA2, TRMT1, CSTF3, SELENON, DPYSL2, ANKZF1, MIEF1, PWP1, SETD1A, LMNA, SRRM1, DUS2, IREB2, PAXX, NFATC2IP, PRCC, ABL2, MCMBP, NME1-NME2, ASAP1, SLC4A7, RPS6KA1, ZMYM4, VCPIP1, KHSRP, MAP3K7, ROCK1, BORCS5, FKBP15, STUB1, ARL6IP4, SETX, PEX14, TCOF1, EPN1, CLNS1A, BICD2, KNL1, SEC62, BAG6, RNASEH2A, UBA1, HERC2, MAP3K4, TSLIG2, STX7, TMX1, ZYX, SACS, TFIP11, ALAD, UHRF1, EXOSC9, WAPL, STAT1, GTF3C2, PEA15, DCAF6, POP5, ATXN2L, MACF1, PPP1CA, ANLN, KNSTRN, CRKL, SYNRG, MRE11, UMPS, KIF15, SLIRP, TLK1, MAGED2, MTA1, KGD4, RPL18A, PRKAB1, VCP, TMF1, RAD23B, APPL1, PNP, HSPB1, EEF1B2, PHF6, NF1, BCR, PTGES3, WARS1, S100A11, PPA2, RPTOR, CDK12, CARS1, SCAMP3, PDE12, SMARCC1, TBC1D10B, SLC16A1, POU2F1, RBM39, TALDO1, BCAP31, G3BP1, HECTD1, FUBP1, LDHB, ACACA, SPAG5, TCF25, SIPA1, CDC23, WDR44, FLNB, ABI2, NASP, PRPSAP2, PDS5A, RASAL2, BCL2L2-PABPN1, HNRNPD, CLASP1, GEMIN4, PBDC1, DNAJC9, ACTB, CDK7, YBX1, RBM4, SMARCD2, PRRC2A, RBM26, SMC5, MAP1B, NOP2, IWS1, MCM2, CEP170, BRAF, MAPRE3, ASPH, BRAT1, CCNK, PTBP1, SQSTM1, NPM1, WAC, MPZL1, ITGB4, ANP32A, CCDC6, BBX, ATL1, BACC1, EPB41L3, CPSF3, ARHGAP35, PTS, GSS, APIP, DCP1A, TERF2IP, PGRMC1, ATP2B1, TAGLN2, RCAN1, MTMR2, SLC3A2, CDC42EP1, SLC39A14, USP7, ACAP2, CPNE3, EIF3C, TELO2, DENR, TRIM28, TRAPPC12, PDHA1, TRIP10, SNTB2, HACL1, DDX24, RPS6KA3, SNX17, MSN, MTOR, PPFIA3, STARD3NL, TRIP12, RPRD1B, LRRC47, ACIN1, HNRNPA1, EIF3B, IRS1, COG1, VPS26B, TBC1D5, LRBA, PGM2, HECTD4, WDR26, TAF6, DUSP9, PLA2G4A, AHNAK, NOP58, ACSL3, MDH1, OTUB1, GATAD2B, VPS4A, CDS2, BAG2, CHD8, SMC4, RPS6KA4, DOCK1, LASP1, DHX9, SPTBN1, USP10, SRSF11, MARCKSL1, NOB1, GPI, MAPT, WIPF2, PTK7, LSR, ARHGEF7, STIM1, ENO1, SLMAP, TRMT112, XPO6, CCAR1, H1-10, RAD21, TEX264, SGPP1, DLGAP5, RNF14, RBM27, BIRC6, ARHGAP29, ATG16L1, BSG, ZRANB2, DR1, LGALSL, CAP1, HSPA8, XRCC6, PDIA6, BUB1B, VCL, DUT, ZNF768, PRKAR1A, BAZ1A, TRIM25, NAP1L4, NFKB2, NCAPD2, MIA2, OCIAD1, SEC16A, DESI1, RPS8, PALLD, NUP62, SCAF8, MTMR1, FLII, WDR47, YRDC, IRS4, ARFGEF1, YAP1, UBAP1, PDZD8, UBAP2L, PKN2, FNBP4, SUMO2, RAF1, CCDC167, BRAP, EPS15, NUP153, MMS19, TJP2, RBM7, MCM6, DSN1, CMTR1, NRDC, PRKDC, PACSIN3, METTL14, SHTN1, SLC39A7, SPR, GRK2, KLC2, DCK, HDGF, DDX21, ARK2N, PSME3, BCL9L, RTN4, OSBPL11, TGOLN2, CHD1L, YWHAQ, EIF5, BCLAF1, GPN1, GSDMD, TRIM33, USP14, CTTN, BAG3, CDAN1, PABIR1, TIMELESS, DNAJA1, RANBP2, RPL12, KPNA2, CIAPIN1, RBBP5, RNF214, SLC35B2, RRAS2, COG7, PHKB, CTNNB1, PTDSS2, UBTF, FAM114A2, RAVER1, SGTA, CUX1, DKC1, MLF2, STIM2, NOLC1, SEPTIN7, EXOC1, SNX1, MARK2, PPIP5K1, RAPGEF2, DTD1, ACBD3, OSBP, HAT1, ARHGEF2, TADA3, PSMA2, PSEN1, VDAC2, DCUN1D5, NUFIP2, ABCF1, DNM1L, MAP2K4, CPSF6, STK38L, NELFB, HSP90AB1, CHLSN, CARHSP1, STX10, RPUSD2, TPBG, RBM12, HTATSF1, TXLNA, UBR5, PLEC, CHAMP1, MICALL1, TRRAP, GAPDH, CERS2, CDK9, ARFGAP1, MAP2K3, EMD, CD276, FLNA, UGDH, VANGL1, GORASP2, BRD4, CCDC85C, PAM16, HUWE1, THOC2, SEC61B, ACLY, HS1BP3, ELAC2
